Gene lists read by software from the paper's tables and supplementary files (Rummagene). Names were converted to human gene symbols, whatever the organism studied; row order is not kept.

Genes (27): AKT2 CASP8 CD86 CXCL11 CXCL9 FOS IFNAR1 IFNAR2 IRF5 JUN LBP MAP2K1 MAP2K7 MAP3K7 MAP3K8 MAPK1 MAPK10 MAPK14 MAPK8 PIK3CB PIK3CG PIK3R1 PIK3R2 PIK3R3 STAT1 TAB2 TICAM1
Column: v1.xml-Table_1-Gene_Symbol

Genes (20): AKT2 CASP8 CD86 CXCL9 IFNAR1 IFNAR2 IRF5 JUN LBP MAP2K1 MAP2K7 MAP3K8 MAPK1 MAPK10 PIK3CB PIK3R2 PIK3R3 STAT1 TAB2 TICAM1
Column: v1.xml-Table_3-SignificantHumanDEGs

Paper: PMC6708507
